Paper: PMC11353954
Gene lists read by software from the paper's tables and supplementary files (Rummagene). Names were converted to human gene symbols, whatever the organism studied; row order is not kept.

Column: genes-15-01068.nxml-Table_3-Gene_Name; genes-15-01068.nxml-Table_6-Gene_Name
Genes (5): ACE ACTN3 ADRB3 CNTFR VDR
